Paper: PMC7566602 (part 2 of 2)
Gene lists read by software from the paper's tables and supplementary files (Rummagene). Names were converted to human gene symbols, whatever the organism studied; row order is not kept.

Column: 41598_2020_74540_MOESM4_ESM.xlsx-cluster3-Supplementary_Table_S3_List_of_AS_exons_of_each_sub-cluster_by_k-means_clustering_Cluster_3
Caption: addition, we obtained seven sub-clusters through k-means grouping. Seven sub-clusters were identified (Supplementary Fig. **S3**)  Supplementary Table S3
Genes (103): ABCB8, AP1G2, ARIH2, ASCC2, ATG9A, BLOC1S6, CARMIL2, CCDC14, CCDC91, CCNL1, CCNL2, CCSER2, CDC42BPB, DDX17, DENND2B, DENND6B, DHX15, DMKN, DPH7, DYRK2, EFEMP2, EFNA3, EFNA4, EMC9, EXD3, FAM76B, FAM86B1, FIP1L1, FNBP1, FNIP2, GGCT, GLT8D1, GNPDA1, HDAC7, IP6K3, IRF3, ITGB1, LRR1, LRTOMT, MATCAP1, MFAP2, MFF, MKNK2, MSRB3, MX1, MYOCD, NABP1, NBPF12, NECAB3, NFATC4, NOL12, NPIPB4, NSFL1C, OS9, PAN3, PANX2, PARK7, PARP6, PDE4DIP, PIDD1, PLA2G6, PLAG1, PLEKHH2, POC1B, PPP1R12A, PRR5, R3HDM1, RAN, RAPGEF6, RBM5, RPL3, RPS24, SCMH1, SEC31A, SLC17A9, SLC23A3, SLC25A45, SLC7A6, SNCAIP, SRSF5, ST3GAL1, STX16, SUPT20H, SUPT7L, TCF3, TERF1, THEM4, TIA1, TPD52L1, TPM1, TRIP12, TSFM, TTC7B, U2AF1L4, UBE2D3, UCHL1, USP33, USP53, WARS1, WDR27, ZNF195, ZNF207, ZNF384

Column: 41598_2020_74540_MOESM4_ESM.xlsx-cluster4-Supplementary_Table_S3_List_of_AS_exons_of_each_sub-cluster_by_k-means_clustering_Cluster_4
Caption: addition, we obtained seven sub-clusters through k-means grouping. Seven sub-clusters were identified (Supplementary Fig. **S3**)  Supplementary Table S3
Genes (187): ACP1, ACTN1, ADARB1, ALMS1, ANAPC11, ANXA2, AP1S2, ARHGAP33, ASAH2B, AVIL, BCL2L11, BRD1, BRF1, BSDC1, BTBD19, CA11, CABIN1, CCDC169, CCDC91, CCHCR1, CD320, CDK10, CDK5RAP1, CELF1, CFAP410, CFAP44, CNOT1, CNOT7, CNTRL, COL6A3, CPNE1, CREBZF, CREM, DALRD3, DCAF6, DCUN1D2, DDIT3, DDX11, DICER1, DNHD1, DNM1L, DPCD, DPH1, DYNLL1, ECT2, EDEM2, EHBP1, EIF3G, ENDOV, ENOSF1, ENTPD6, EXOG, FAHD2A, FAM151B, FAM161A, FLAD1, FXR1, GAB1, GAPVD1, GIGYF2, GOLM2, GPS1, HBP1, HMGN3, HNRNPH1, HP1BP3, HSCB, HSD11B1L, HSF4, IDH3A, IFFO1, IMPDH1, ITPRIPL1, KAT6B, KCNG1, KIRREL1, KLC1, KRABD5, KTN1, LETMD1, MAGI1, MAMDC4, MBNL1, METTL8, MFSD12, MPP4, MRPL33, MRRF, MTMR2, MTRF1, NABP1, NAT1, NBPF3, NDE1, NDUFV3, NFASC, NGLY1, NPIPA1, NRL, NUDT7, OGFOD2, OSBPL9, P2RX5, P4HTM, PABIR3, PALM2AKAP2, PARD3, PCNX1, PFDN5, PHF3, PHLDA3, PICALM, PODN, POSTN, PPFIBP1, PPP4R3B, PRRX1, PTPN13, RALGAPB, RAPGEF2, RCHY1, REPIN1, RGS10, ROBO3, RPS6KA3, SCML1, SETD5, SETMAR, SHROOM1, SLC25A29, SLC25A43, SLC35B1, SLC38A6, SMARCC2, SNPH, SPATA9, SPIDR, SPRED3, SUGP1, SYT14, TAF1D, TBC1D5, TBC1D7, TEAD1, THAP6, TMEM184B, TMEM218, TMEM254, TMEM45A, TNC, TNS2, TP53I11, TRIM69, TTLL3, TUSC3, UBXN2A, ULK3, UNC45A, USP33, USP54, UTS2B, VEPH1, VEZT, VPS29, VWCE, WDR31, XPNPEP3, YDJC, ZBTB37, ZC3H11A, ZC3H14, ZCCHC7, ZDHHC16, ZNF10, ZNF107, ZNF133, ZNF266, ZNF346, ZNF362, ZNF462, ZNF575, ZNF678, ZNF691, ZNF708, ZNF772, ZNF773, ZNF79

Column: 41598_2020_74540_MOESM4_ESM.xlsx-cluster5-Supplementary_Table_S3_List_of_AS_exons_of_each_sub-cluster_by_k-means_clustering_Cluster_5
Caption: addition, we obtained seven sub-clusters through k-means grouping. Seven sub-clusters were identified (Supplementary Fig. **S3**)  Supplementary Table S3
Genes (50): ALDH16A1, BEST1, CABIN1, CACNA1C, CADPS2, CALCRL, CFAP20DC, CYB5R5, DCLK2, DDX51, DERL3, DMKN, DYNLL1, ELFN2, FEZ1, FOXK2, GARNL3, IKZF4, INTS4, IRF3, LIMS2, LRRC37A3, MAN2A2, MAPK9, MBD2, MRPL30, MYO15A, MYO7B, NEK11, NFS1, NSL1, PDHB, PDXK, PGPEP1, PLAU, RIN3, RNF115, SEPTIN4, SLC25A26, SS18, STAU1, TBC1D7, TCTN1, TECR, TMEM116, TRIQK, TSNAXIP1, UBE2J2, ZHX3, ZNG1E

Column: 41598_2020_74540_MOESM4_ESM.xlsx-cluster6-Supplementary_Table_S3_List_of_AS_exons_of_each_sub-cluster_by_k-means_clustering_Cluster_6
Caption: addition, we obtained seven sub-clusters through k-means grouping. Seven sub-clusters were identified (Supplementary Fig. **S3**)  Supplementary Table S3
Genes (7): ACAP2, EXOG, GSDMB, HDAC11, INCA1, NAGPA, PSEN1

Column: 41598_2020_74540_MOESM4_ESM.xlsx-cluster7-Supplementary_Table_S3_List_of_AS_exons_of_each_sub-cluster_by_k-means_clustering_Cluster_7
Caption: addition, we obtained seven sub-clusters through k-means grouping. Seven sub-clusters were identified (Supplementary Fig. **S3**)  Supplementary Table S3
Genes (13): ANKMY1, ATPAF2, CALCRL, CARF, CFAP69, MAPKAP1, OBSCN, PTK2B, RNF38, TNK2, USP14, ZNF320, ZNF502

Column: 41598_2020_74540_MOESM2_ESM.xlsx-ES_Exon_skipping-Supplementary_Table_S1_List_of_AS_exons_exon_skipping_identified_for_each_infection_phase
Caption: 1A,B. The AS exons identified for each infection phase are summarized in Supplementary Table **S1**  Supplementary Table S1
Genes (1220): AAK1, AAMDC, AARS2, AASDH, ABCA1, ABCA5, ABCA7, ABCB8, ABCB9, ABCC4, ABCD4, ABHD14B, ABHD2, ABI1, ABI3BP, ACAD10, ACAN, ACAP2, ACIN1, ACOT9, ACOX3, ACP1, ACSF3, ACTN1, ACTR3B, ACVR1, ADAM23, ADAMTS2, ADARB1, ADCK1, ADCY4, ADCY6, ADGRD1, ADGRG1, ADIRF, AEBP1, AFDN, AFG1L, AFMID, AGAP3, AGO4, AHI1, AHRR, AKAP11, AKT1, ALDH16A1, ALKBH2, AMBRA1, AMZ1, ANAPC11, ANK2, ANKAR, ANKDD1A, ANKLE2, ANKMY1, ANKRD13A, ANKRD26, ANKRD36, ANKRD36C, ANKRD9, ANKS3, ANO4, ANXA2, AP1G2, AP1S2, AP2M1, AP4B1, APBA1, APBB2, APCDD1L, APOL3, ARFGAP1, ARFGEF2, ARHGAP12, ARHGAP22, ARHGEF10L, ARHGEF7, ARIH2, ARL13B, ARL4A, ARMC10, ARPC1B, ASAH2B, ASCC1, ASCC2, ASPHD1, ASXL1, ATAD3B, ATF2, ATG7, ATG9A, ATP11A, ATP13A2, ATP5F1C, ATP5MK, ATPAF2, ATRIP, ATXN3, AUTS2, AXIN2, BABAM1, BAIAP2, BANP, BAZ2B, BBIP1, BBOF1, BBS9, BCAR1, BCAS3, BCAS4, BCL2L2, BCLAF1, BCS1L, BEND6, BICD1, BMAL2, BNC2, BOC, BPTF, BRD1, BRD8, BRF1, BRIP1, BRPF1, BTF3L4, BTN2A1, BTN2A2, BTRC, C19orf12, C1D, C20orf96, C2CD3, CA11, CABIN1, CACNA1C, CADPS2, CALCRL, CAMK2G, CAMKK1, CAMKK2, CANT1, CAPN7, CARD8, CARF, CARMIL2, CASK, CASP10, CAST, CCDC112, CCDC138, CCDC159, CCDC169, CCDC28B, CCDC57, CCDC85C, CCDC91, CCDC92, CCHCR1, CCND3, CCNJL, CCNL1, CCNL2, CCNQ, CCSER2, CD320, CD44, CDC14B, CDC25B, CDC25C, CDC42BPB, CDH11, CDHR3, CDK10, CDK11A, CDK16, CDK4, CDK5, CDK5RAP1, CELF1, CEMIP, CEP135, CEP164, CEP250, CEP44, CEP63, CEP83, CERT1, CFAP119, CFAP20DC, CFAP410, CFAP44, CGREF1, CHCHD4, CHD3, CHID1, CHTF8, CIAO2A, CIB2, CIDEB, CLDND1, CLHC1, CLIP1, CLK4, CLSTN1, CNOT1, CNOT7, CNTRL, COA1, COA8, COL16A1, COL4A5, COL6A3, COP1, COQ3, COQ4, CORIN, CPEB3, CPNE1, CPSF4, CREB5, CREM, CRISPLD2, CRTC1, CRYL1, CS, CSNK1G3, CTBS, CYBC1, CYTH1, D2HGDH, DAG1, DAP3, DBF4B, DCAF10, DCAF16, DCAF17, DCAF6, DCAF8, DCLRE1C, DCTD, DCTN1, DDHD1, DDO, DDX11, DECR1, DECR2, DEDD2, DEF8, DENND10, DENND2A, DENND2B, DENND3, DENND4A, DENND4B, DENND5A, DENND6B, DGLUCY, DGUOK, DHRS4, DHRSX, DHX15, DHX33, DICER1, DIP2A, DIS3, DLG4, DMAC2L, DMKN, DMTF1, DNAH14, DNAI4, DNAJB6, DNAJC16, DNAJC22, DNAJC27, DNALI1, DNASE1, DNHD1, DNM1, DNM1L, DPCD, DPH7, DPY19L2, DPY19L3, DPY19L4, DRAM2, DRC12, DRC8, DTNBP1, DTYMK, DUS3L, DUS4L, DYNLL1, DYRK2, ECHDC2, ECT2, EDC3, EDEM2, EFCAB14, EFCAB6, EFEMP2, EFHD2, EFNA3, EHBP1, EHMT1, EIF4A2, ELAVL1, ELFN2, EML2, ENDOV, ENOSF1, ENTPD6, EPB41L2, EPB41L5, EPM2A, EPN2, EPS15L1, EPS8L1, ERBIN, ERC1, ERI2, EVA1C, EVI5, EVI5L, EXD3, EXOC2, EXOC3, EXOG, EXOSC9, EXTL1, EZH1, EZH2, FAHD1, FAHD2A, FAIM, FAM114A2, FAM13B, FAM151B, FAM161A, FAM20A, FAM227B, FAM228B, FAM24B, FAM76B, FAM86B1, FANCA, FANCM, FASTK, FAT1, FAXC, FBLN2, FBLN7, FBXL20, FBXO38, FBXO4, FCSK, FER, FEZ1, FEZ2, FGGY, FIGN, FIGNL1, FIP1L1, FKRP, FLAD1, FLI1, FNBP1, FNIP2, FOXK2, FOXRED1, FRAS1, FRMD8, FXR1, G6PC3, GAB1, GABARAPL1, GABRE, GALE, GALK2, GALNT10, GALNT11, GALNT6, GANC, GAPVD1, GARNL3, GAS6, GATD1, GBP2, GGA1, GGCT, GGT5, GIGYF2, GK5, GLCE, GLI4, GLS, GLT8D1, GLT8D2, GLYCTK, GMPR2, GNPDA1, GOLGA2, GOLM2, GOLT1B, GORASP1, GPER1, GPR137, GPR153, GPRASP3, GRB10, GRN, GSDMB, GSE1, GSTO2, GSTP1, GUCD1, HBP1, HDAC11, HDAC7, HDLBP, HEATR6, HEG1, HERPUD2, HEXD, HLCS, HM13, HMGB1, HMGN1, HNRNPDL, HNRNPUL2, HP1BP3, HPS1, HPS4, HROB, HSCB, HSD11B1L, HSD17B14, HSD17B6, IDH3A, IDNK, IDUA, IFI44, IFT140, IFT22, IFT88, IKBKB, IKZF4, IL15RA, IL17RC, IL17RE, IL32, IL7, IMMP1L, IMPDH1, INCA1, INO80E, INPP5K, INSR, INTS4, INTS6, INVS, IP6K2, IP6K3, IQCE, IQGAP3, IRAG1, IRAK1BP1, IRF3, IRF7, ISCU, ISOC2, ISYNA1, ITGAE, ITGB1, ITGB3BP, ITPRIPL1, JADE2, JARID2, KAT5, KAT6A, KCNG1, KCNT2, KCTD17, KCTD9, KDM1B, KDM8, KIAA0040, KIAA1191, KIF16B, KIF21A, KIF23, KIF27, KIN, KLC1, KLHL2, KLHL7, KLHL8, KRABD4, KRABD5, KRAS, KRIT1, KTN1, L2HGDH, LAMB3, LARP4, LCOR, LETM2, LETMD1, LHPP, LIAS, LIFR, LIMK2, LIMS2, LIN7B, LIPE, LPP, LRP8, LRR1, LRRC37A3, LRRC56, LRRC75B, LRRCC1, LRRFIP2, LTBP4, LUZP1, LY6E, LYPD6B, LYRM1, LYRM9, LZTFL1, MACF1, MAGI1, MAN2B1, MAP2, MAP4K2, MAP4K4, MAPK9, MAPKAP1, MAPKAPK5, MATCAP1, MATR3, MBD1, MBD2, MBD5, MBNL1, MCM9, MDH1B, MDM4, MED16, MEGF8, MEIS2, MESD, METTL22, METTL26, METTL6, METTL8, MFAP3L, MFF, MFSD12, MFSD8, MGA, MGRN1, MGST1, MICAL2, MICAL3, MICU3, MIF4GD, MIMS1, MINDY1, MIOS, MKNK2, MLLT10, MLLT6, MMP19, MMP24OS, MMS22L, MNMIP1, MOSPD1, MOV10L1, MPG, MPP3, MPP4, MRC2, MRE11, MRNIP, MRPL10, MRPL30, MRPL33, MRPL43, MRPL55, MRPL9, MRRF, MSRB3, MTCL1, MTMR2, MTMR3, MTUS1, MXRA8, MYL6, MYLK, MYO18A, MYO1B, MYO9A, MYOCD, MYSM1, NAA16, NAA60, NAAA, NAALADL1, NAB1, NAB2, NABP1, NACA, NADSYN1, NAE1, NAGK, NAP1L1, NAP1L4, NAPB, NARS2, NASP, NAT1, NAV2, NAV3, NAXD, NBEAL1, NBEAL2, NBPF12, NCOA7, NCOR1, NDE1, NDUFAB1, NDUFB2, NDUFC1, NDUFV3, NEDD4, NEDD4L, NEIL2, NEK11, NFASC, NFKB1, NFYA, NGLY1, NID2, NIPA2, NLN, NLRC5, NLRX1, NME4, NOD1, NOX4, NPIPA1, NPIPB4, NQO2, NR1H3, NR2C2AP, NREP, NRL, NRSN2, NSD2, NSFL1C, NSL1, NSRP1, NSUN2, NT5C2, NUDT2, NUDT7, OARD1, OAZ3, OBSCN, OCRL, ODF2L, OFD1, OGA, OGG1, OGT, OPA1, OS9, OSBPL1A, OSBPL6, OSBPL9, OSER1, P2RX5, P4HTM, PABIR3, PABPC1L, PABPC4, PACRGL, PALM2AKAP2, PALS1, PAN3, PANX2, PAOX, PARD3, PARP6, PATZ1, PCED1A, PCGF3, PCMTD1, PCNX1, PCNX2, PCSK6, PCSK7, PDLIM2, PDXDC1, PDXK, PEAK1, PER3, PFKFB4, PFKM, PGAP1, PGAP2, PGPEP1, PGS1, PHF3, PHKA2, PHLDA3, PHLDB1, PHLDB2, PHYHD1, PHYKPL, PICALM, PIGP, PIK3C3, PIKFYVE, PKD1, PKIG, PKM, PLA2G6, PLAG1, PLAGL1, PLCE1, PLEKHA1, PLEKHM2, PLEKHN1, PLPP4, PLSCR1, PMF1, POC1B, PODN, PODNL1, POLD1, POLM, POLR2E, POLR2G, POLR2J2, POP4, POSTN, POU6F1, PPFIA1, PPFIBP1, PPM1A, PPM1M, PPM1N, PPP1R12A, PPP1R12B, PPP1R12C, PPP1R13L, PPP4R3B, PPP6R2, PRIMPOL, PRKAR1A, PRMT2, PRP4K, PRPF39, PRRX1, PRUNE1, PRXL2C, PSD4, PSEN1, PSG1, PSG9, PSMD6, PSPH, PTER, PTGES3L-AARSD1, PTGS1, PTK2, PTK2B, PTPMT1, PTPN13, PTPN23, PTPRS, PXYLP1, PYCR1, QPCTL, QTGAL, R3HDM1, RAB28, RAB34, RABEPK, RABGAP1L, RABGEF1, RAD50, RAD51D, RAD52, RAI14, RALGPS1, RALY, RAN, RAP1B, RAPGEF1, RAPGEF2, RAPGEF6, RAPH1, RARG, RBM23, RBM39, RBM5, RBMXL1, RBSN, RCC1, RELL2, REPIN1, REPS1, RERE, REXO2, RFX8, RGL3, RGS10, RGS19, RGS5, RHOU, RIC8B, RICTOR, RIMKLB, RIN3, RIPOR1, RLIG1, RMND1, RNF115, RNF146, RNF170, RNF181, RNF19A, RNF207, RNF38, RNFT1, RNH1, ROBO1, ROBO2, ROBO3, RPE, RPL22, RPP14, RPS24, RPS6KA3, RSPH9, RTKN, RUBCN, RUFY3, RUNX1T1, RUNX3, RWDD4, RXYLT1, S100A13, S100A4, SAMD11, SAMD4B, SAMD9L, SAP30BP, SCAF8, SCMH1, SCUBE3, SDCCAG8, SDR39U1, SEC31A, SENP7, SEPSECS, SERAC1, SERTAD3, SETD5, SETMAR, SF1, SFXN2, SFXN4, SGCE, SGO1, SH2D5, SHARPIN, SHBG, SHROOM1, SIM1, SIRT2, SIRT6, SLC16A5, SLC17A9, SLC22A15, SLC22A5, SLC24A1, SLC25A14, SLC25A17, SLC25A23, SLC25A26, SLC25A29, SLC25A40, SLC2A9, SLC30A6, SLC35B1, SLC35D4, SLC36A1, SLC38A4, SLC38A6, SLC39A13, SLC3A2, SLC43A2, SLC50A1, SLC66A2, SLC7A6, SLC8A1, SLC9A5, SLCO2A1, SLFN11, SMG7, SMIM7, SNCAIP, SNRNP70, SNRPA1, SNRPN, SNX14, SNX15, SNX16, SOBP, SORBS1, SP140L, SPAG9, SPATA18, SPATA6, SPATA9, SPATS2, SPATS2L, SPEG, SPIDR, SPNS1, SPOP, SPRED3, SREBF1, SREK1IP1, SRP9, SRSF11, SS18, SSX2IP, ST3GAL2, ST7, STAG2, STAT6, STAU1, STEAP1B, STK36, STRADA, STX16, SUB1, SUGP2, SUN1, SYCP2, SYNE1, SYNE2, SYT14, SYTL2, TACC1, TACC2, TAF1A, TAF1D, TANGO2, TARBP1, TARBP2, TASOR2, TATDN2, TBC1D1, TBC1D5, TBCE, TBCEL, TBL1X, TBL1XR1, TBX3, TCEA2, TCEA3, TCEAL3, TCEAL8, TCERG1, TCF3, TCTN1, TEAD1, TEAD2, TEPSIN, TERF1, TEX30, TFDP1, TFDP2, TFIP11, THAP5, THAP6, THEM4, THEMIS2, THOC5, THYN1, TIA1, TIAM2, TKFC, TM2D1, TM9SF4, TMBIM1, TMBIM6, TMCO4, TMCO6, TMEM106A, TMEM116, TMEM131L, TMEM141, TMEM14C, TMEM161B, TMEM175, TMEM192, TMEM198, TMEM218, TMEM234, TMEM254, TMEM259, TMEM43, TMEM44, TMEM45A, TMEM70, TMX2, TNC, TNFRSF19, TNIK, TNK2, TNPO3, TNRC6A, TNRC6C, TOM1L1, TOP6BL, TOX2, TP53I11, TPD52L1, TPM1, TPP2, TRA2B, TRAPPC2L, TRIM16, TRIM32, TRIM6, TRIM65, TRIM68, TRIP12, TRIQK, TRIT1, TRMT10B, TRMT2B, TRMT9B, TRMU, TRNT1, TRPC1, TRPM4, TRPS1, TRPT1, TRPV2, TSC2, TSC22D2, TSFM, TSPAN17, TTC31, TTC7A, TTC7B, TTLL3, TTYH3, TUBD1, TUSC3, TXNRD1, TXNRD3, UBA52, UBE2D3, UBE2D4, UBE2I, UBE3A, UBL7, UBOX5, UBQLN1, UBXN11, UBXN2A, UBXN6, UCHL1, UMAD1, UNKL, UPF3A, URI1, USF2, USP13, USP14, USP21, USP28, USP33, USP36, USP37, USP39, USP45, USP53, USP54, UTP6, UTS2B, VEPH1, VEZT, VPS29, VRK3, VWCE, WAC, WARS1, WASF1, WASHC3, WBP1, WDFY3, WDR27, WDR31, WDR35, WDR62, WDR90, WRAP73, XAF1, XIAP, XPNPEP3, XPO1, XRRA1, ZBTB25, ZC3H11A, ZC3H14, ZC3H18, ZC3H4, ZCCHC7, ZCCHC8, ZDHHC16, ZDHHC17, ZDHHC20, ZEB1, ZFAND4, ZFAND6, ZFAT, ZFHX4, ZFY, ZIC4, ZNF10, ZNF107, ZNF121, ZNF133, ZNF135, ZNF138, ZNF142, ZNF155, ZNF17, ZNF177, ZNF180, ZNF195, ZNF207, ZNF211, ZNF250, ZNF263, ZNF266, ZNF28, ZNF283, ZNF3, ZNF304, ZNF317, ZNF320, ZNF329, ZNF345, ZNF346, ZNF362, ZNF383, ZNF384, ZNF410, ZNF415, ZNF417, ZNF418, ZNF419, ZNF438, ZNF445, ZNF461, ZNF462, ZNF473, ZNF490, ZNF502, ZNF516, ZNF517, ZNF547, ZNF559, ZNF559-ZNF177, ZNF568, ZNF573, ZNF611, ZNF613, ZNF618, ZNF619, ZNF625, ZNF638, ZNF667, ZNF670, ZNF678, ZNF680, ZNF691, ZNF692, ZNF706, ZNF708, ZNF714, ZNF765, ZNF772, ZNF773, ZNF778, ZNF780B, ZNF79, ZNF793, ZNF821, ZNF827, ZNF83, ZNF92, ZNG1A, ZNG1E, ZNHIT1, ZRANB2, ZSCAN20, ZSCAN31, ZSCAN32

Column: 41598_2020_74540_MOESM2_ESM.xlsx-A3SS_Alternative_3_splice_site-Supplementary_Table_S1_List_of_AS_exons_altearntive_3_splice_site_identified_for_each_infection_phase
Caption: 1A,B. The AS exons identified for each infection phase are summarized in Supplementary Table **S1**  Supplementary Table S1
Genes (183): ABCC10, ADA, ADHFE1, ADSS1, AMPD3, ANKRD10, AP1G2, AP5Z1, APRT, ARFGAP2, ATP2C1, BMAL1, BRD1, BRPF3, BSDC1, C17orf75, CAPRIN2, CCDC150, CCDC24, CCNL2, CELF2, CENPE, CENPT, CEP295, CEP76, CHTF18, CIT, CNOT7, COL5A1, COMMD3, COPS8, CRYZL1, DCLK2, DCUN1D2, DDIT3, DDX11, DDX39A, DDX41, DHX35, DMTF1, DNHD1, DNM1, DOCK9, DPH1, DPH5, DRC12, ECI2, ECM2, EFEMP2, EFNA4, EIF2A, EIF4A1, EMC9, EML5, EMSY, ENOSF1, ERI2, EXOC7, FAM193B, FAM20A, FCSK, FOLR3, G6PC3, GATD1, GIGYF2, GMPR2, GORASP1, GPS1, ICE2, IL17RC, INCA1, INTU, ISOC2, ISYNA1, ITGA7, ITGB1BP1, KATNAL2, KHDC4, KIF22, KIRREL1, KSR1, KYAT1, LETM2, LRRC45, M6PR, MAP3K12, MAPK9, MECOM, MED24, MGAT4B, MICALL2, MITF, MKNK2, MMP11, MNMIP1, MORF4L2, MSTO1, MUTYH, NAALADL1, NABP1, NAGPA, NBPF3, NLRX1, NR1H2, NR1H3, OBSCN, OFD1, OGFOD2, OGG1, OSBPL7, OSGEPL1, PAM16, PCED1A, PDE4DIP, PDSS1, PFDN5, PHF6, PHKG2, PLAGL1, PLD3, PPP1R21, PRR5, PXN, RALGAPB, RAP1B, RARG, RBM23, RBM42, RDH5, REX1BD, SAMD14, SCML1, SCRN2, SDF4, SEC16A, SEC31B, SECISBP2, SH3YL1, SHOX2, SIRT2, SLC25A43, SLC2A11, SLC35B1, SLC38A6, SLC49A3, SLC4A3, SLFN12, SMARCA4, SMYD2, SNPH, SPAG7, ST6GALNAC4, STK4, SUGP1, SUPT20H, TAF1D, TBC1D31, TBC1D7, TIAL1, TMEM116, TMEM184B, TMEM214, TMEM268, TP53I13, TRIQK, TTC31, TUBGCP4, U2AF1L4, ULK3, USP33, WDTC1, WSB1, XRCC3, YAF2, ZBTB37, ZDHHC13, ZNF346, ZNF512, ZNF575, ZNF7, ZNF839, ZNG1E, ZUP1

Column: 41598_2020_74540_MOESM2_ESM.xlsx-A5SS_Alternative_5_splice_site-Supplementary_Table_S1_List_of_AS_exons_altearntive_5_splice_site_identified_for_each_infection_phase
Caption: 1A,B. The AS exons identified for each infection phase are summarized in Supplementary Table **S1**  Supplementary Table S1
Genes (165): ABHD17A, ACAA1, ADPRM, AIRIM, AKR1E2, ALDH16A1, ALKBH6, ALMS1, AMPH, ANXA1, ANXA2, AP1G2, AP4M1, ARHGEF40, ASB9, ASIC1, ATAD2B, ATF7, ATP13A2, BDH2, BEST1, BLOC1S6, BRF1, C22orf15, CCDC66, CD151, CDK11A, CENPK, CES4A, CNDP2, CNOT6, COL16A1, CPSF7, CYB5R5, CYREN, DGLUCY, DISC1, DMKN, DNHD1, DPAGT1, DPP7, EEF1D, EFEMP2, ERI2, EXOSC2, FAM149B1, FAM185A, FIGNL1, FNTA, GABARAPL1, GATD1, GDAP1, GORASP1, GRHPR, GTF3C1, HDLBP, HMGN1, HMGN3, HNRNPC, HNRNPH1, IFI44, IL32, IRF3, ITSN1, KAT6B, LDAH, LETMD1, LGALS9, LMF1, MAGI2, MAN2A2, MECR, MIB2, MRRF, MTHFSD, MTRF1, MTX1, MUTYH, NABP1, NCK1, NDUFAF6, NEK11, NFS1, NOP56, NPHP1, NPIPA1, NR1H3, NRP2, NUDT1, NUDT16L1, P4HA2, P4HB, P4HTM, PARK7, PASK, PEX1, PFKM, PGAP3, PHLDB1, PHRF1, PIDD1, PLAU, PNPLA4, POLR2G, PTOV1, RABGGTB, RAD50, RAD52, RALGDS, RASA4, RELL2, REX1BD, RNASEK, RNF185, RNF38, RTN2, SEMA4G, SERHL2, SH2B1, SHMT2, SLC17A9, SLC23A3, SLC39A11, SLC44A3, SMARCC2, SNRNP70, SPEG, SPRED3, ST3GAL4, STK11IP, SUN2, SYNJ2, TECR, TLE3, TM6SF1, TMEM126B, TMEM150A, TMEM175, TMEM255B, TNS2, TOM1, TPM1, TRMT2B, TSLIG1, TTC31, TYW5, UBE2I, UBE2J2, UBE4A, UGGT1, UPRT, WDR4, YJU2B, ZBTB35, ZC3H11A, ZDHHC3, ZGPAT, ZHX3, ZNF195, ZNF34, ZNF596, ZNF652, ZRANB3, ZSCAN25, ZWINT

Column: 41598_2020_74540_MOESM2_ESM.xlsx-IR_Intron_retention-Supplementary_Table_S1_List_of_AS_exons_intron_retention_identified_for_each_infection_phase
Caption: 1A,B. The AS exons identified for each infection phase are summarized in Supplementary Table **S1**  Supplementary Table S1
Genes (241): ABHD17A, ACAA1, ACAD11, ACADVL, ACBD4, ADAM32, ADCY4, ADGRD1, ADHFE1, ALS2CL, AMBRA1, AMT, ANKRD13B, AP1G2, APBB1, ARHGAP33, ARMC10, ATP5MC1, ATPAF2, ATXN2L, ATXN7L2, AVIL, BAP1, BAX, BCL2L11, BCS1L, BDH2, BEST1, BICD2, BRD1, BRF1, BTBD19, C14orf93, C1orf159, C9orf72, CALCOCO1, CAMKK1, CAPRIN2, CARD9, CCDC136, CCDC14, CCDC150, CCDC24, CCDC78, CCNK, CDC42SE1, CDK16, CDK5RAP3, CFAP119, CFAP298, CFAP410, CFAP69, CIRBP, CLN3, COL7A1, COPS6, COQ10A, CPNE1, CREB3L4, CREBZF, CWC25, CYB5R2, CYP4V2, DALRD3, DDIT3, DDX17, DDX39A, DDX51, DECR2, DERL3, DFFB, DGKA, DGKZ, DMKN, DNAH10, DNAJC11, DNHD1, DPF1, DPH1, DRG2, DUS1L, E4F1, EFEMP1, EIF3G, ELOB, ELOVL1, ENDOV, FAM131B, FAM135A, FMO4, FUS, GALE, GALT, GMPR2, GPAT2, GPATCH4, GPS2, HNRNPC, HNRNPH1, HSF4, IDH3A, IFFO1, IFT27, IL17RB, ISCU, ISYNA1, ITGA3, ITGA5, ITSN1, IZUMO4, JMJD7-PLA2G4B, KIF18B, KLHDC4, KRT15, LIMS2, LRTOMT, MAMDC4, MAN2A2, MATR3, METTL17, MFAP2, MIF4GD, MMP11, MX1, MYD88, MYO15A, MYO7B, NDEL1, NECAB3, NFATC4, NFKBID, NGLY1, NICN1, NMRAL1, NMRK1, NOL12, NOX5, NPHP1, NPHP4, NUP54, NUP62, NXF1, ORMDL1, P3H1, PCK2, PCNX2, PDE4DIP, PDHB, PEX1, PFDN5, PGGHG, PHPT1, PIDD1, PILRB, PLCD4, PLEKHH2, POLR2J3, POMZP3, PPOX, PPP2R3B, PPP4C, PRKAG1, PRRT3, PSRC1, PTGR2, PTPN18, PTPRS, QTRT1, RAB26, RACK1, RAD52, RAN, RBM39, RBM5, RCHY1, RHOT2, RIN3, RIPOR1, RNF214, RNF44, RPAIN, RPGR, RPL10A, RPL3, RPS6KL1, S100A13, SEC31B, SETMAR, SFI1, SHISA5, SHMT2, SIRT7, SLC17A9, SLC25A45, SLC38A7, SLC9A5, SMARCD3, SOD2, SREBF1, SRRM1, SRSF5, SSC5D, ST3GAL1, STARD5, STARD9, STEAP2, STK16, SUN2, SUPT7L, TDG, TECR, TERF2, TMEM218, TMEM91, TRA2A, TRAPPC2L, TRIM16, TRIM66, TRIM69, TSLIG2, TSNAXIP1, TSPAN31, TSPAN4, U2AF1L4, ULK3, UNC45A, USP21, VPS28, YDJC, YPEL4, ZBTB35, ZC3H14, ZGPAT, ZNF160, ZNF226, ZNF276, ZNF333, ZNF577, ZNF598, ZNF662, ZNF691
